Gene lists read by software from the paper's tables and supplementary files (Rummagene). Names were converted to human gene symbols, whatever the organism studied; row order is not kept.

Genes (7): IGF2, CDKN2A, CCNB1, IL32, CDKN1A, IL24, FBP1
Column: ijo-64-05-05644.nxml-Table_I-Target

Paper: PMC11015916
